Source: Rummagene, which extracts columns of genes from supplementary tables. Genes are given as human symbols even where the study used another organism, and not in the table's order.

Genes (6): TNFAIP3 RELB MUC5B GAPDH ATF3 CXCL8
Column: 41598_2019_41435_MOESM1_ESM.docx-0-Gene
Caption: Significantly differentially expressed genes (listed in Supplementary Table S**1**)  Supplementary dataset 1

Paper: PMC6430781
